Source: Rummagene, which extracts columns of genes from supplementary tables. Genes are given as human symbols even where the study used another organism, and not in the table's order.

Genes (16): PIK3R2, CDKN1A, BAP1, SMARCA4, PDGFRA, NOTCH1, SPEN, PTCH1, SLIT2, KDR, AXIN1, TERT, FLT1, LRP1B, CARD11, TP53
Column: ijms-18-01663.nxml--Genomic_Alteration

Paper: PMC5578053
